Source: Rummagene, which extracts columns of genes from supplementary tables. Genes are given as human symbols even where the study used another organism, and not in the table's order.

Genes (8): CD19, CD22, CD33, EGFR, ERBB2, TF, TNFRSF17, TNFRSF8
Column: tbaf005.nxml-Table_1-Target

Paper: PMC11959695
